Paper: PMC9806120
Source: Rummagene, which extracts columns of genes from supplementary tables. Genes are given as human symbols even where the study used another organism, and not in the table's order.

Column: fmicb-13-1077588.nxml--Isolate_code
Caption: mycelium with sporulated aerial mycelium. The detailed morphological features of fungi are summarized in **Table 5**  Morphology of plastics-degrading fungiF1F2F3F4F5F6F7F8
Genes (6): ATP5PF, F2, F3, F5, F7, F8

Column: fmicb-13-1077588.nxml--Current_isolate_Strain
Caption: mycelium with sporulated aerial mycelium. The detailed morphological features of fungi are summarized in **Table 5**  Morphology of plastics-degrading fungiF1F2F3F4F5F6F7F8
Genes (8): ATP5PF, F2, F3, F5, F7, F8, PLEKHM1, SEMA4D
